Paper: PMC9001659
Source: Rummagene, which extracts columns of genes from supplementary tables. Genes are given as human symbols even where the study used another organism, and not in the table's order.

Column: 41419_2022_4730_MOESM1_ESM.docx-0-Gene_Name
Caption: of a series of FAO-related genes by using a real-time PCR array (Supplementary Fig. S**1A**)  Supplementary Material
Genes (17): ACAA2, ACAD10, ACAD11, ACAD9, ACADM, ACADS, ACADVL, CPT1A, CPT1B, CPT1C, CPT2, ECI1, ECI2, SLC25A20, SLC27A2, SLC27A4, VLDLR
